Paper: PMC10725402
Source: Rummagene, which extracts columns of genes from supplementary tables. Genes are given as human symbols even where the study used another organism, and not in the table's order.

Column: 12672_2023_853_MOESM4_ESM.docx-0-Gene
Caption: the 2−ΔΔCt formula to each sample. The primer sequences are provided in Supplement Table **1**  Additional file4 (DOCX 16 KB)
Genes (6): AHNAK, CHKB, NR2F1, POLE2, SHMT2, TFRC
